Paper: PMC12593985
Source: Rummagene, which extracts columns of genes from supplementary tables. Genes are given as human symbols even where the study used another organism, and not in the table's order.

Column: tbcr-06-33.nxml-Table_1-Variable; tbcr-06-33.nxml-Table_2-Variable
Genes (5): HGF, HGFAC, MET, SPINT1, SPINT2
